Paper: PMC3565544
Gene lists read by software from the paper's tables and supplementary files (Rummagene). Names were converted to human gene symbols, whatever the organism studied; row order is not kept.

Column: ebo-9-2013-029.nxml--Reported_gene_s
Caption: Additional file 2. A short list of the most interesting signals are shown in **Table 1**  List of several genes reported in previously published GWAs and showing continuous correlation signals with our proximity based methodC9orf3ABL1DTNBTPCN2DOT1LRELNIL21DOCK2FRMD4BMAGI2NCALDNRG3RUNX3SDK1MSRA
Genes (15): DOT1L, NCALD, DOCK2, DTNB, IL21, TPCN2, AOPEP, NRG3, ABL1, FRMD4B, RUNX3, MSRA, MAGI2, SDK1, RELN
